Paper: PMC4640558
Source: Rummagene, which extracts columns of genes from supplementary tables. Genes are given as human symbols even where the study used another organism, and not in the table's order.

Column: pone.0142081.s006.docx-0-Symbol
Caption: the responder group vs. non-responder and Placebo group in the study are presented in **S3 Table**  Top Differentially Expressed Genes.(DOCX)  Click here for additional data file
Genes (54): TMPRSS11D, NFX1, GMEB1, RAB5IF, NOD2, CD47, TRIM14, DROSHA, SP110, RGS1, LAMP3, AIF1, SERPINA3, SLC7A11, ARRDC4, BRAP, IRAK2, CASP1, CCL13, SLC11A2, SEC11C, SLC6A14, TTC9, UBASH3B, RRP36, SHB, MAFF, TENT5C, KYNU, MRPL21, ZBP1, SERPINB4, S100A12, DEFB4A, PTAFR, OLFM1, GTPBP4, CMPK2, XRCC4, HPSE, PPIL1, PRSS27, TNFAIP8, RRP15, CD24, SERPINB3, FGFBP1, IL36G, SUB1, SPATS2L, EPSTI1, KCNK1, CCL22, NCKAP1L
